Gene lists read by software from the paper's tables and supplementary files (Rummagene). Names were converted to human gene symbols, whatever the organism studied; row order is not kept.

Genes (38): ARID3B ATF7IP BAK1 BCL2L11 BOD1L1 C18orf32 CAPNS1 CCDC17 CRYL1 DCTPP1 DEPTOR DYSF EXOG GAB2 GINM1 GPR160 HEATR3 HSPA1L KLF7 KLHL21 MCM3AP MIER3 MPV17L MSH6 PMF1 SMOX SMU1 SP1 TERF2 TMEM52B TPRN UCK2 USP36 ZC3HAV1 ZFPM1 ZNF257 ZNF518B ZNF675
Column: main.nxml-Table_1-Gene_symbol

Genes (124): ACO2 ACOXL ANAPC2 ARID3B ATF7IP BAK1 BCL2L11 BDH2 BOD1L1 C18orf32 CAPNS1 CCDC134 CCDC17 CCNF CLPTM1L CLTC CNEP1R1 COG8 COL11A2 CRYL1 CUTA DCTPP1 DEPTOR DIS3L DNAJA1 DYM DYSF ENOSF1 EXOG GAB2 GDPD1 GINM1 GLG1 GPBP1L1 GPR160 GSPT1 HEATR3 HLA-DPA1 HSD17B8 HSPA1L IP6K3 ITPR3 KATNA1 KLF7 KLHL21 KLHL27 LATS1 LRP11 LZTR1 MAD1L1 MAZ MCM3AP MEI1 MIER3 MPV17L MRM2 MSH6 NARS2 NELFE NUP43 OLFML2A OLR1 PAM PCMT1 PCNT PFDN6 PHF1 PIK3R3 PITX1 PMF1 POLR3H PRKCI PRR11 PRR13 RAD51C RAET1E RAET1G RANGAP1 RFWD3 RLIG1 RPL4 RSL1D1 SEC14L4 SEC62 SEPTIN4 SKA2 SKIC2 SLC25A37 SLC9B1 SLC9B2 SMOX SMU1 SNTB2 SNU13 SP1 SSNA1 SUMO4 SUPT4H1 TBC1D24 TBPL2 TEDC2 TEF TENT4B TERF2 TMEM52B TMTC3 TPRN UBE2D3 UBL7 UCK2 UQCC2 USP35 USP36 XRCC6 ZBTB9 ZC3H12D ZC3HAV1 ZFPM1 ZNF205 ZNF213 ZNF257 ZNF518B ZNF675 ZNF728
Column: mmc2.xlsx-S2-Unnamed_1

Genes (40): ARID3B ATF7IP BCL2L11 BOD1L1 CCDC17 CLTC CRYL1 DCTPP1 DEPTOR DYSF ENOSF1 EXOG GAB2 GINM1 GPR160 HEATR3 HSPA1L KLF7 KLHL21 MCM3AP MIER3 MPV17L MSH6 PITX1 PMF1 RFWD3 RPL4 RSL1D1 SLC25A37 SMOX SMU1 SP1 TERF2 TMEM52B TPRN UCK2 USP36 ZC3HAV1 ZFPM1 ZNF518B
Column: mmc2.xlsx-S4-Unnamed_7; mmc2.xlsx-S7-Unnamed_5

Genes (74): ACOXL ANAPC2 ARID3B ATF7IP BAK1 BCL2L11 BOD1L1 C18orf32 CAPNS1 CCDC17 CCNF CLTC CNEP1R1 COG8 CRYL1 DCTPP1 DEPTOR DIS3L DNAJA1 DYM DYSF ENOSF1 EXOG GAB2 GINM1 GLG1 GPR160 HEATR3 HLA-DPA1 HSPA1L KLF7 KLHL21 KLHL27 LZTR1 MAD1L1 MAZ MCM3AP MIER3 MPV17L MSH6 NELFE OLR1 PCMT1 PCNT PFDN6 PITX1 PMF1 PRR13 RFWD3 RPL4 RSL1D1 SEC14L4 SEC62 SKIC2 SLC25A37 SMOX SMU1 SNTB2 SP1 SSNA1 TBC1D24 TERF2 TMEM52B TPRN UBL7 UCK2 USP36 ZC3HAV1 ZFPM1 ZNF205 ZNF213 ZNF257 ZNF518B ZNF675
Column: mmc2.xlsx-S5-TableS5_TWAS_joint-conditional_estimates

Genes (47): ARID3B ATF7IP BAK1 BCL2L11 BOD1L1 C18orf32 CAPNS1 CCDC17 CLTC CRYL1 DCTPP1 DEPTOR DYM DYSF ENOSF1 EXOG GAB2 GINM1 GPR160 HEATR3 HSPA1L KLF7 KLHL21 MCM3AP MIER3 MPV17L MSH6 PFDN6 PITX1 PMF1 RFWD3 RPL4 RSL1D1 SLC25A37 SMOX SMU1 SP1 TERF2 TMEM52B TPRN UCK2 USP36 ZC3HAV1 ZFPM1 ZNF257 ZNF518B ZNF675
Column: mmc2.xlsx-S6-Unnamed_1

Genes (43): ARID3B ATF7IP BAK1 BCL2L11 BOD1L1 C18orf32 CAPNS1 CCDC17 CLTC CRYL1 DCTPP1 DEPTOR DYSF ENOSF1 EXOG GAB2 GINM1 GPR160 HEATR3 HSPA1L KLF7 KLHL21 MCM3AP MIER3 MPV17L MSH6 PITX1 PMF1 RFWD3 RPL4 RSL1D1 SLC25A37 SMOX SMU1 SP1 TERF2 TMEM52B TPRN UCK2 USP36 ZC3HAV1 ZFPM1 ZNF518B
Column: mmc2.xlsx-S7-Unnamed_6

Genes (43): ARID3B ATF7IP BAK1 BCL2L11 BOD1L1 C18orf32 CCDC17 CLTC CRYL1 DCTPP1 DEPTOR DYSF ENOSF1 EXOG GAB2 GINM1 GPR160 HEATR3 HSPA1L KLF7 KLHL21 MCM3AP MIER3 MPV17L MSH6 PITX1 PMF1 RFWD3 RPL4 RSL1D1 SLC25A37 SMOX SMU1 SP1 TERF2 TMEM52B TPRN UCK2 USP36 ZC3HAV1 ZFPM1 ZNF518B ZNF675
Column: mmc2.xlsx-S7-Unnamed_8

Genes (34): AMHR2 AR ARID3B ATF7IP BAK1 BCL2L11 BOD1L1 CENPE CENPI CLTC DAZL DCTPP1 DMRT1 EXOG GAB2 HNF1B HSPA1L KITLG KLHL21 MCM3AP MSH6 PITX1 PMF1 PRDM14 RFWD3 SMU1 SP1 TERF2 TERT TKTL1 ZC3HAV1 ZFPM1 ZNF257 ZNF675
Column: mmc2.xlsx-S9-Table_S9_TGCT-relevant_pathway_annotations

Paper: PMC11947167
